Paper: PMC11106249
Gene lists read by software from the paper's tables and supplementary files (Rummagene). Names were converted to human gene symbols, whatever the organism studied; row order is not kept.

Column: 42003_2024_Article_6134.nxml-Table_1-Unnamed_0
Genes (9): DMP1, GAD2, LHFPL7, NCAM2, RXFP2, SCG2, SFRP2, TMIE, TYR

Column: 42003_2024_Article_6134.nxml-Table_2-Unnamed_0
Genes (40): ASXL3, BNIP3, C1QTNF3, CA12, CHEK1, CLXN, CMKLR2, DOLPP1, EPHA5, ESR2, EXOC3L2, FAM167B, FOSL1, FRAS1, GABRA3, GARNL3, GPI, HSD17B2, IGF2, KAZALD1, KCNA2, LDHA, LGALS1, LINGO1, LIPG, NALCN, NSDHL, PCSK6, PDLIM1, PDZD2, PKM, SERPINF1, SFXN2, SH3BP5, SMPDL3B, ST18, STMN4, TTK, WNT9B, YWHAH

Column: 42003_2024_6134_MOESM3_ESM.xlsx-Differential_Expression_Results-Supplementary_Data_1_Significantly_differentially_expressed_genes_in_the_combined_age_analysis
Genes (163): ABCA12, ACAD9, AKR1B1, ALDH1A1, ANAPC10, ARG2, ASB13, ASPRV1, BACH2, BAIAP2, BEND7, BICD2, BLMH, CA6, CAPRIN2, CASP14, CD63, CDSN, CEACAM1, CEP19, CERS3, CERS5, CES4A, CHMP2B, CNFN, CPTP, CSNK1A1, CSTA, CTNNB1, DBI, DGAT2L6, DLX1, DLX2, DNAJC7, DUOXA1, DUSP11, DUSP14, DYNC1I2, ECHDC1, EID2, EIF4E, EIF6, ELAVL3, ELOVL1, ELOVL3, EPGN, FABP9, FAR2, FNTA, FOXN1, GAN, GCNT4, GGCT, GID8, GJB6, GLRX, GNAL, GPR160, GPSM2, HARS1, HIF1A, HOXC13, HSPA14, IL36G, IL36RN, IQSEC1, IVL, KLK8, KPRP, KRABD2, KRT10, KRT24, KRT25, KRT3, KRT36, KRT84, KRT9, KRTDAP, L3MBTL1, LANCL1, LGALS7, LHFPL7, MARCHF3, MARK1, MBOAT7, MGAT4A, MGLL, MIF, MOSPD2, MT4, MVK, NCCRP1, NPY5R, OGFOD1, OMD, OTUB2, PCGF2, PCGF6, PCSK1, PELI2, PHF1, PISD, PKN1, PLA2G2F, PLA2G4D, PLCD1, PNLIPRP3, PNPLA3, PPA1, PPARG, PRDX5, PRKAG2, PRR9, PSORS1C2, REXO2, RFT1, RNF216, RPL12, SACK1C, SAP30, SCML1, SEPTIN10, SERPINA12, SERPINB12, SERPINB9, SIDT2, SLC25A29, SLC2A1, SLURP1, SNRPG, SNX30, SNX9, SOAT1, SOWAHC, SPPL3, SPRY2, ST3GAL5, STXBP5, SYNE1, TAF1B, TDG, TENM3, TLCD5, TMTC1, TMX3, TNRC6A, TTC13, TTC28, USP16, VSIG10L, WDR53, WIPF3, YWHAZ, ZBTB10, ZBTB16, ZC3H10, ZC3H6, ZNF275, ZNF318, ZNF445, ZNF706, ZW10, ZWILCH
